Paper: PMC7388073
Source: Rummagene, which extracts columns of genes from supplementary tables. Genes are given as human symbols even where the study used another organism, and not in the table's order.

Column: v1.xml-Table_1-Nearest_Gene_s_or_eGene
Genes (36): AGBL4, ARHGAP10, C1orf185, CAMK2D, CASQ2, CASZ1, CEP68, EPHA3, ERBB4, FAF1, FKBP7, FRMD4B, GJA5, GNB4, GYPC, KCND3, KIF3C, MBD5, MKRN2, NUCKS1, PAK2, PHLDB2, PPFIA4, PPP2R3A, SCMH1, SCN10A, SLC25A26, SNRNP27, SPATS2L, THRB, UBE2D3, UBE4B, WDR1, WIPF1, XPO1, XXYLT1

Column: v1.xml-Table_1-Nearest_Gene_s_or_eGene_1
Genes (33): AOPEP, ARMH3, ASAH1, ATXN1, CAV1, CDK6, CDKN1A, COG5, CREB5, DGKB, FBXO32, GOPC, KCNH2, KCNN2, KDM1B, LHX3, LRMDA, NEBL, NEURL1, NRBF2, OPN1SW, PSMB7, PTK2, RBM20, SH3PXD2A, SIRT1, SLC35F1, SLIT3, SUN1, SYNPO2L, UST, XPO7, ZNF462

Column: v1.xml-Table_1-Nearest_Gene_s_or_eGene_2
Genes (30): AKAP6, BEST3, CUL4A, CUX2, CYTH1, DNAH10, DPF3, FBRSL1, GOSR2, HIP1R, IGF1R, KCNJ5, MAPT, MEX3C, MYH7, MYO18B, MYOCD, MYZAP, NACA, NAV2, PKP2, RPL3L, SMAD7, SSPN, SYNE2, TBX5, TUBA8, USP3, ZFHX3, ZPBP2
